Source: Rummagene, which extracts columns of genes from supplementary tables. Genes are given as human symbols even where the study used another organism, and not in the table's order.

Genes (80): PRDM16, PTEN, TBX6, GLI3, MAT1A, KRIT1, UBE3B, SATB2, ZEB2, KMT2D, YAP1, HNRNPH2, ARID1B, SCN9A, EFTUD2, SMC1A, ATP1A3, GRIN1, KRT9, SLC6A8, GABRB3, SYNGAP1, SETD2, GABRA1, DEAF1, CDKL5, KIDINS220, RIN2, HDAC4, ASXL3, PAH, CHD2, NKX2-1, ACTA2, MEF2C, GRIN2B, EEF1A2, CUX2, SMARCA2, ATP6AP1, IQSEC2, CASK, MUC6, DYNC1H1, VPS13B, HSPB1, SATL1, KCNQ2, FOXP1, B3GALNT2, ZNF597, SMARCA4, P4HTM, GRIN2A, GNAO1, MMACHC, TH, AHDC1, CNTN5, BRPF1, MUC4, CHD7, CLCN4, CTCF, UBE3A, STXBP1, EIF4G1, MECP2, L1CAM, DALRD3, DNM1, COL4A5, SON, NOTCH1, ABCB5, KLHL17, BCL11B, ACTG1, GLI2, FGD1
Column: 12864_2024_10279_MOESM2_ESM.docx-0-Gene

Genes (7): HSPB1, KRT9, SATB2, EIF4G1, SETD2, PRDM16, PAH
Column: 12864_2024_10279_MOESM3_ESM.docx-0-Gene

Genes (33): SMC1A, DNM1, STXBP1, CASK, BCL11B, CHD7, KMT2D, GRIN1, CTCF, RIN2, GABRA1, MMACHC, ASXL3, DALRD3, SATB2, MUC4, L1CAM, KCNQ2, SATL1, KLHL17, ARID1B, UBE3A, MUC6, CNTN5, VPS13B, KIDINS220, PAH, DYNC1H1, GNAO1, SCN8A, MECP2, DEAF1, SLC6A8
Column: 12864_2024_10279_MOESM5_ESM.docx-0-Gene

Genes (73): EFTUD2, NOTCH1, P4HTM, RIN2, MAT1A, TH, CHD7, UBE3B, HDAC4, KLHL17, CTCF, ARID1B, SMARCA2, L1CAM, NKX2-1, KCNQ2, CLCN4, ASXL3, SMARCA4, GRIN2B, KMT2D, GABRB3, MUC6, ACTG1, MEF2C, GRIN2A, SLC6A8, ACTA2, SATL1, HNRNPH2, SYNGAP1, DNM1, B3GALNT2, GLI3, SON, MUC4, KRIT1, CASK, SMC1A, CNTN5, GRIN1, SCN9A, BCL11B, AHDC1, ZEB2, BRPF1, DYNC1H1, CDKL5, IQSEC2, FOXP1, GLI2, FGD1, ATP6AP1, EEF1A2, COL4A5, YAP1, PTEN, KIDINS220, CUX2, TBX6, STXBP1, DALRD3, UBE3A, VPS13B, MMACHC, ABCB5, MECP2, ATP1A3, GABRA1, DEAF1, CHD2, GNAO1, ZNF597
Column: 12864_2024_10279_MOESM7_ESM.docx-0-Gene

Paper: PMC11034079
